Gene lists read by software from the paper's tables and supplementary files (Rummagene). Names were converted to human gene symbols, whatever the organism studied; row order is not kept.

Genes (12): HSP90AA1, MTOR, MYLK, OPRK1, PIK3CA, PIK3CB, PIK3CD, PIK3CG, PIK3R1, PLK1, PLK3, PRKDC
Column: 13104_2025_Article_7124.nxml-Table_2A-Target_name

Paper: PMC11877855
